Paper: PMC12147849
Source: Rummagene, which extracts columns of genes from supplementary tables. Genes are given as human symbols even where the study used another organism, and not in the table's order.

Column: mmc14.xlsx-Sheet1-Unnamed_1
Genes (6): AQP3, TJP1, AQP4, MUC2, ACTB, PYY
